Gene lists read by software from the paper's tables and supplementary files (Rummagene). Names were converted to human gene symbols, whatever the organism studied; row order is not kept.

Genes (11): DYNC1LI1, DYNC1LI2, KIF11, KIF14, KIF1B, KIF20A, KIF20B, KIF23, KIF2A, KIF4A, KIFC1
Column: 41467_2024_45182_MOESM1_ESM.pdf-0-DYNC1H1

Paper: PMC10844605
